Source: Rummagene, which extracts columns of genes from supplementary tables. Genes are given as human symbols even where the study used another organism, and not in the table's order.

Genes (11): CYP2C19, CDKN2A, CYP2E1, CYP2D6, OSBP2, CYP2C8, CYP1A2, CYP1B1, CYP1A1, CYP2C9, CYP3A4
Column: v1.xml-Table_2-Unnamed_0

Paper: PMC6666405
